Gene lists read by software from the paper's tables and supplementary files (Rummagene). Names were converted to human gene symbols, whatever the organism studied; row order is not kept.

Genes (9): ABCG2 CYP1A2 CYP2A6 CYP2B6 CYP2C19 CYP2C9 CYP2D6 CYP3A4 CYP3A5
Column: HEAD-61-838.nxml--Metabolism

Paper: PMC8361687
